Gene lists read by software from the paper's tables and supplementary files (Rummagene). Names were converted to human gene symbols, whatever the organism studied; row order is not kept.

Genes (12): ABO ACE2 DPP9 ELF5 FBRSL1 FOXP4 IFNAR2 LZTFL1 MUC5B SFTPD SLC6A20 TYK2
Column: 41586_2022_4826_MOESM3_ESM.xlsx-S2_main_table_results-Unnamed_17
Caption: Here we present meta-analyses bringing together 60 studies from 25 countries (Fig. **1**)  Supplementary Tables 1–11

Genes (7): ABO HLA-DPA1 NAPSA PPP1R15A SCAMP3 SFTPD SLC22A31
Column: 41586_2022_4826_MOESM3_ESM.xlsx-S2_main_table_results-Unnamed_18
Caption: Here we present meta-analyses bringing together 60 studies from 25 countries (Fig. **1**)  Supplementary Tables 1–11

Genes (17): ABO CCHCR1 CRHR1 CXCR6 DPP9 ELF5 FBRSL1 FOXP4 IFNAR2 MUC5B NXPE3 OAS1 SACM1L SFTPD SLC22A31 THBS3 TYK2
Column: 41586_2022_4826_MOESM3_ESM.xlsx-S2_main_table_results-Unnamed_20
Caption: Here we present meta-analyses bringing together 60 studies from 25 countries (Fig. **1**)  Supplementary Tables 1–11

Genes (38): ABO ACSF3 ARHGAP27 ARL17A ARL17B CAT CDH15 DLX3 DPP9 ELF5 FOXP4 HLA-C HLA-DPA1 HSD17B14 IFNAR2 IL10RB KANSL1 KCNC3 LRRC37A2 MAPT MUC5B NAPSA NSF OAS1 OAS3 OBP2B PLEKHA4 PLEKHM1 POU5F1 PPP1R15A SENP7 SLC22A31 TCF19 TULP2 TYK2 WNT3 XYLT2 ZNF778
Column: 41586_2022_4826_MOESM3_ESM.xlsx-S5_egenes-Unnamed_2
Caption: Here we present meta-analyses bringing together 60 studies from 25 countries (Fig. **1**)  Supplementary Tables 1–11

Paper: PMC9352569
